Source: Rummagene, which extracts columns of genes from supplementary tables. Genes are given as human symbols even where the study used another organism, and not in the table's order.

Genes (7): TP53 CDKN2D CDKN2C MOV10 CDK6 ERF CDKN2B
Column: 12672_2025_3893_MOESM3_ESM.docx-0-Gene; 12672_2025_3893_MOESM3_ESM.docx-1-Gene

Genes (11): SP1 E2F1 TFDP2 ID1 E2F2 MAPK1 ETS1 TFDP1 ETS2 E2F3 CDKN2A
Column: 12672_2025_3893_MOESM3_ESM.docx-2-Gene

Genes (11): AGO4 AGO1 ERF TP53 MOV10 AGO3 MAPK3 CDKN2C TNRC6C TNRC6B TNRC6A
Column: 12672_2025_3893_MOESM3_ESM.docx-2-Unnamed_1

Genes (11): UBA52 CDKN2D RPS27A CDK4 CDK6 RB1 UBC CDKN2B MDM4 UBB MDM2
Column: 12672_2025_3893_MOESM3_ESM.docx-2-Unnamed_2

Paper: PMC12605939
